Gene lists read by software from the paper's tables and supplementary files (Rummagene). Names were converted to human gene symbols, whatever the organism studied; row order is not kept.

Genes (25): JARID2, H4C5, STARD13, IGF2BP2, HLA-DQA2, UBE4A, MOG, MAF, DEPDC1B, SLC8A3, ST3GAL2, FBXO36, VARS1, CLEC16A, TPCN2, SRM, COXFA4, FABP3, OSBPL2, WDR20, COG5, AHRR, IGSF21, TMEM51, SERGEF
Column: tp2016297a.nxml--Gene
Caption: (P<1x10-7), and at 269 sites suggestively (P<1 × 10-4), between SZ and NPC subjects (**Table 3**)  DNAm sites at which slope of DNAm-DSD correlations differed most between NPC and SZ subjectsDLG1, BDH1SERGEFTPGS2CLEC16AAHRROSBPL2TMEM51CCDC85AIGF2BP2WDR20TMEM18VPS16STARD13ST3GAL2RABGEF1TPCN2NDUFA4SRMFABP3DHRS1ERICH1-AS1C9orf47SLC8A3IGSF21RPL17-C18orf32MRGPRX4MOGUBE4AHLA-DQA2HIST1H4EADMFOXB1DEPDC1BJARID2FBXO36MAFVARSCOG5

Genes (37): COG5, MOG, SERGEF, JARID2, VARS1, DEPDC1B, WDR20, DLGAP2, TMEM18, ADM, STARD13, COXFA4, DHRS1, MAF, OSBPL2, UBE4A, MRGPRX4, CCDC85A, RPL17-C18orf32, TMEM51, ST3GAL2, RABGEF1, VPS16, AHRR, FBXO36, SLC8A3, SRM, S1PR3, TPGS2, FABP3, IGSF21, HLA-DQA2, CLEC16A, TPCN2, IGF2BP2, H4C5, FOXB1
Column: tp2016297a.nxml--Closest_gene_s

Genes (173): DIMT1, GRWD1, ASB2, MCPH1, MAF, IGSF21, MOG, RARG, UVSSA, IGF2BP2, SNRPF, ZNF671, GRB7, NCOA1, ANAPC7, GOLGA3, BATF, ZSWIM4, HLA-G, COPS3, PPP2R2C, NID1, H4C5, NALF1, RFC3, PRDM2, FOXP2, EIPR1, APP, WDR20, MAP3K4, SNRNP35, SPRYD7, OR10A3, NPHP4, OSBPL2, LST1, MAB21L4, CCDC196, KAZALD1, PTPRN, RNF41, TBC1D12, ZNF622, ASS1, CASZ1, KCNK7, ZNF516, STARD13, TBCD, HLA-DQA2, H3-3B, KCNK2, RAG1, PRKAR1B, KIF26A, COXFA4, RPS17, DNAJC1, PTS, SGCD, ACP4, KHSRP, TFAP2A, CPA5, U2AF1, SLC37A1, LMNB2, MST1R, TMED10, CREB3L2, ARHGAP9, CCDC112, TCF7, EPC1, FAM133B, NTN1, CMTM6, NMUR2, EIF3B, SULF2, NAA60, TRPM4, AGAP1, FABP3, CLEC16A, SLC1A3, TREX1, RUBCNL, CBFA2T3, TOX2, VARS1, TPCN2, BPNT1, DGKZ, MET, CDC42BPB, JARID2, FBRSL1, RBM17, NOTCH4, TMEM41B, SLC35F3, UBXN6, ADRB1, DEPDC1B, DPF3, DOCK6, UBE4A, SDHB, TMEM131, STPG3, KDELR1, USP4, NAGLU, HCRT, SLC25A12, NPPB, ZNF501, SRM, ALLC, SEC24D, AHRR, GALNS, NFIX, GNA11, BARX2, ALDH3A2, FBXO36, CPLANE1, MAD1L1, PLIN4, MACROD1, COBLL1, PEX5, OR4A16, CCDC126, ST3GAL2, GOT1L1, TNPO2, CD4, JAZF1, FLRT2, PXDNL, CAMTA1, ZNF385B, PDSS2, COG5, MCTP1, DENND3, SPTBN1, SLC8A1, COL15A1, SLC24A5, NFE2L3, YBX1, TMEM51, AURKAIP1, STARD3, CYP26B1, FCHO1, LRMDA, PRR16, CNPY1, SLC38A11, SNAPC3, HMGA1, U2AF2, EFCC1, TTC7B, SLC8A3, TBC1D16, SERGEF
Column: tp2016297x4.xlsx-Supplementary_Table_4-Unnamed_2
Caption: Click here for additional data file

Genes (233): TMEM41B, IGSF21, RPL39L, RPL17-C18orf32, GALNS, FCHO1, EIPR1, FAM133B, USP4, ZNF776, NAGLU, CNPY1, FOXP2, TPGS2, RMI2, CLEC16A, MAP3K4, PXDNL, GLRX3, HRH2, NAB1, PPFIA2, DGKZ, SPMAP2, TBCD, GRWD1, CREB3L2, NAT16, USP20, HMGA1, VARS1, STARD13, UVSSA, KHSRP, DNAJC1, ADM, NAA60, DRC3, ASB2, SDHB, PRR16, APP, ZNF516, PTS, NFE2L3, LRRC32, NOTCH4, TFAP2A, CBFA2T3, RUBCNL, COPS3, SGCD, LMNB2, RABGEF1, GOLGA3, MORN3, TTC7B, PEX5, PLIN4, H2BC26, SLC24A5, JARID2, ASS1, WWC2, NTNG1, TMEM51, SNRNP35, OR10A3, RARG, TMEM131, GPR26, COBLL1, CD109, MST1R, TBC1D12, ADRA2A, NID1, SNAPC3, ZSWIM4, AURKAIP1, SPTBN1, SPACA7, ACP4, BCL11A, PACRG, PPM1G, MOG, NMUR2, GNA11, ST3GAL2, CMTM6, REG3G, FAM174B, COG5, RAG1, ATRIP, PRKAR1B, MET, AMZ1, SLC1A3, PRDM2, OR4A16, TBC1D16, SPPL3, SPRYD7, AGAP1, MYOD1, EPC1, LRMDA, DMTF1, BMAL1, DENND3, OSBPL2, ALDH3A2, MCTP1, COL15A1, SLC37A1, ROCK1, BMP6, IGF2BP2, TRPM4, SSC4D, VPS16, MED12L, CSRNP3, CPA5, DHRS1, ZNF385B, FBRSL1, NCOA1, ZNF622, FBXO36, DPF3, ZNF501, SLC8A1, ALLC, TPCN2, MAB21L4, CYP26B1, EFCC1, YBX1, S1PR3, FRG1, PROP1, FOXB1, TOX2, CD4, KAZALD1, LST1, NPPB, CTDSP1, MACROD1, SLC8A3, GUCA1B, MAD1L1, SLC25A12, KCNK7, SLC35F3, JAZF1, BARX2, MRGPRX4, DOCK6, CCDC126, NPHP4, COXFA4, GOT1L1, ANKRD11, SLC38A11, FLRT2, EIF3B, SRM, NTN1, ANAPC7, KCNK2, CASZ1, CHD4, BATF, HCRT, DEPDC1B, AHRR, SERGEF, WDR20, SNRPF, CCDC196, GOLGA6L9, CCDC112, TMEM18, SEC24D, PPP2R2C, U2AF1, ARHGAP9, MTDH, U2AF2, TMED10, PPFIA3, SULF2, PTPRN, KDELR1, FABP3, TCF7, HLA-DQA2, QKI, RNF41, NFIX, NALF1, GRB7, CCDC85A, HLA-G, UBE4A, MAF, BHLHE41, RGPD4, STARD3, PRSS55, RFC3, RPL23A, CAMTA1, TNPO2, RBM17, CDC42BPB, KIF26A, DLGAP2, DIMT1, NUCKS1, ADRB1, H4C5, H3-3B, CPLANE1, ADAMTS17, EVX2, PDSS2, UBXN6, MRM1
Column: tp2016297x4.xlsx-Supplementary_Table_4-Unnamed_3
Caption: Click here for additional data file

Genes (143): ZNF501, VARS1, SULF2, TMEM51, U2AF2, ADSL, CD4, AGO2, NPHP4, MAF, MET, COL15A1, TYMP, TBCD, DEPDC1B, RPS17, FBRSL1, CPLANE1, ALDH3A2, COBLL1, NAGLU, CCDC126, KAZALD1, HMGA1, ST3GAL2, GOLGA3, FOXP2, GALNS, LST1, HLA-DQA2, SGCD, EPC1, TRPM4, OSBPL2, ADRB1, RUBCNL, ASS1, FLRT2, USP4, NCOA1, NFIX, H4C5, BARX2, ANAPC7, WDR20, CBFA2T3, TMED10, PRKAR1B, COXFA4, SDHB, DENND3, SLC24A5, TCF7, PTPRN, IGF2BP2, STX2, ZNF385B, TFAP2A, NALF1, LRMDA, PPP2R2C, SERGEF, COG5, ZNF622, SLC8A1, KDELR1, NPPB, PEX5, CAMTA1, TBC1D12, RAG1, JARID2, FBXO36, ZNF516, NAA60, CYP26B1, DPF3, MACROD1, MST1R, RFC3, CDC42BPB, SPRYD7, TBC1D16, SLC38A11, PRDM2, YBX1, SLC1A3, PLIN4, FCHO1, ASB2, JAZF1, TMEM131, CPA5, SLC37A1, UBXN6, PRR16, AGAP1, KIF26A, SNRNP35, RBM17, DGKZ, SNRPF, STARD13, HCRT, SLC8A3, RARG, STARD3, EFCC1, KCNK7, UNC5A, NID1, TTC7B, KCNK2, MCPH1, PTP4A3, ACY3, EIPR1, HLA-G, PIEZO1, GRB7, AHRR, AARSD1, PTS, ARHGAP9, CCDC196, MAB21L4, SLC35F3, NMUR2, SRM, TNPO2, DOCK6, SNAPC3, CNPY1, TMEM41B, ZNF671, UBE4A, LMNB2, PDSS2, MCTP1, PXDNL, FABP3, NTN1, CLEC16A
Column: tp2016297x4.xlsx-Supplementary_Table_4-Unnamed_6
Caption: Click here for additional data file

Genes (205): U2AF2, PROP1, SERGEF, SNAPC3, RPL39L, CPLANE1, TMEM131, GOLGA3, DPF3, PPFIA2, VPS16, FBXO36, FCHO1, TBC1D12, LRMDA, RARG, DGKZ, COBLL1, TPGS2, PRR16, GRB7, RUBCNL, NPHP4, ACY3, NPPB, NTN1, ADAMTS17, PLIN4, RGPD4, RPL17-C18orf32, UBXN6, KAZALD1, PXDNL, OSBPL2, TBC1D16, NALF1, TMEM18, SLC1A3, CDC42BPB, H2BC26, NFIX, SLC37A1, MAST4, EFCC1, ZNF385B, FOXP2, COG5, ADSL, LRRC32, SLC8A1, MCTP1, CSRNP3, SDHB, CAMTA1, HCRT, CPA5, STARD3, NUCKS1, SSC4D, LST1, DLGAP2, DHRS1, SULF2, CNPY1, H4C5, FRG1, YBX1, ADRA2A, BCL11A, CCDC85A, DDB1, TRPM4, SLC8A3, BMP6, FABP3, RAG1, GUCA1B, AGO2, TGS1, UNC5A, STX2, RFC3, CTDSP1, CYP26B1, PARG, ANKRD11, TFAP2A, FBRSL1, SNRNP35, RPL23A, MRGPRX4, AMZ1, NAGLU, PIEZO1, MTDH, ZNF622, DEPDC1B, SLC19A1, KCNK7, GHITM, ZNF501, ADM, USP4, PTPRN, PRKAR1B, TBCD, SNRPF, ZNF776, TMED10, FLRT2, SPPL3, RBM17, TP53I11, MST1R, ANAPC7, LMNB2, ASS1, ASB2, CLEC16A, S1PR3, GLRX3, SLC24A5, NMUR2, MET, DENND3, BARX2, WWC2, TYMP, EIPR1, DEFB106A, MED12L, PDSS2, HLA-DQA2, JARID2, PRSS55, UBE4A, PTS, HRH2, VARS1, NBEA, ARHGAP9, JAZF1, WDR20, DMTF1, NCOA1, AHRR, GALNS, FOXB1, MAB21L4, USP20, SRM, STARD13, SGCD, CCDC196, ST3GAL2, EPC1, RABGEF1, DOCK6, PTP4A3, IGF2BP2, CSMD3, PRDM2, GPR26, NAT16, NID1, H1-7, KIF26A, ADRB1, CRYAA, KCNT2, NTNG1, PEX5, SPRYD7, HLA-G, ALDH3A2, TNPO2, TTC7B, PPM1G, MACROD1, MRM1, FAM174B, KDELR1, TMEM41B, MAF, CBFA2T3, TCF7, BHLHE41, COL15A1, AGAP1, SLC35F3, QKI, KCNK2, COXFA4, MTNR1B, PPP2R2C, CCDC126, TMEM51, PTGES3L-AARSD1, GOLGA6L9, HMGA1, CD4, SLC38A11, NAA60, ZNF516, ROCK1
Column: tp2016297x4.xlsx-Supplementary_Table_4-Unnamed_7
Caption: Click here for additional data file

Paper: PMC5438028
